Paper: PMC7188873 (part 2 of 2)
Source: Rummagene, which extracts columns of genes from supplementary tables. Genes are given as human symbols even where the study used another organism, and not in the table's order.

Column: mmc3.xlsx-Cases-Unnamed_7
Caption: Supplemental Database 2
Genes (2494): LRIT2 ERP29 PDE4DIP TDRD7 OR8A1 RREB1 DENND2C STX1A NOP58 AHR TSPYL1 MCM6 ABI2 LILRB5 MTHFD1 TSHZ1 ERRFI1 ARHGEF11 LARP4 UNCX SLCO1B1 TFE3 PLEKHG2 FAM8A1 CTNND1 JAG2 C1R PLEKHS1 IMPACT SMAD2 XIRP1 PTCD1 PAX4 FILIP1L FGF8 ZDBF2 NBPF3 RNF123 EIF4A2 SPPL2C KIF26A TRIB2 GZF1 VPS33B EXPH5 TWF2 NUGGC RS1 C8orf58 IRF2BPL SBF1 KAT6A USH1C NR6A1 UACA CYP2A6 CTR9 PCDH15 ETS1 RPS8 APBB2 DGKD ASXL1 EVX1 KIF5A MUC2 WDR17 SCRIB IRGQ POGZ GALK1 TIAM2 STXBP6 OR8B4 CNTN2 FKBP9 SORCS1 OSBPL9 TUBA1C RGMB KDM4B PLD2 SZRD1 SLFN5 UQCRC1 SLC24A4 NDUFA13 UNC13C FREM2 ADGRV1 DFFB ADAMTSL5 FN3K NLRC3 RPL29 BICD1 ARSI LRP6 ERCC5 TJP3 FADS3 PPIP5K1 PAGE1 C1QTNF2 TOB2 LRPPRC RASGRF1 ARHGAP35 TACC2 CCDC82 ATP6V0D2 DSC1 ARL11 GAB3 PAFAH1B2 PLCD1 ACTN1 MAP2K7 ARHGAP8 WDR45B NLRC5 FYCO1 FEM1B PCDHA3 GPRC5B ACAN COPZ2 WNK1 SENP5 FA2H GDA NOD2 TTN FCAR ALS2CL PAPSS2 FOXI1 HAS3 FLII SPECC1L TMEM81 KALRN PRDM1 KNL1 MLH1 CDHR4 CREB5 UCHL3 CCDC112 NEU2 ABCA8 DCAF4 BMP6 MYH9 CEP290 PRPF38A WDTC1 CCR4 CCDC185 TTC21B TGIF1 ANKRD17 VPS50 OR4D6 IL19 MAP2 KRABD3 EIF2AK1 TTYH1 NKX2-2 BRF1 OPLAH FAM111A PDCD11 GUCY1A1 SLC38A7 UBE2R2 CDHR2 SCAND3 AGAP1 PCDHGA2 KCNU1 PPWD1 SPTBN1 VPS35 RAPGEF6 SAP18 MYBPC2 ADGRB2 DPT NOL9 CCDC93 ARFGEF2 PTPRD AFF2 HECTD1 ACOX3 PTPRH PHF20 ERVMER34-1 STAG2 HECTD4 NAV3 GEMIN4 UBTF TRPM8 MREG HIRA PSMD8 EHMT1 OVOL1 TEX14 TRIM62 DDO GRIP1 PRPS2 SIGLEC5 CCDC28A EPPK1 U2SURP TRIM3 CFAP61 CUL3 CRTC1 ZNF672 FNDC3B NUBP2 ACADVL CDH20 WDR90 SERHL2 EFHD2 CNOT6 OTOGL ANK2 INSYN2B COPA MYO5A DNAJB7 BLTP1 PCDHA7 FRMD3 N4BP2 WDR93 AAK1 EDN3 TRIML1 BRMS1L PLAAT4 GOLGA5 ENG CA7 SCAMP1 L3HYPDH TAF1L LMF2 LOXHD1 CYP2C9 SBNO1 MAP7D2 WDR5 PLPPR3 ALPL RASA2 C3 TUFM KCNC4 RAC1 KIF11 CHMP4C EVPL PEAK3 FAM135A UXS1 CHAT WDR33 ZNF281 PCDHGA11 VCAN ANK3 TEX15 TMED1 PSMG3 AKR7A2 GRAMD4 QNG1 DNAAF4 SLC44A1 DGCR2 UBAP1L DCLRE1C MMP14 KCNJ8 NSUN6 RYR3 BLTP2 DHX58 AASS ZNF548 PPIL1 NPNT UCP2 MAST3 CACNA1C PLEKHO2 FERRY3 ACSL1 TRPS1 HSPA8 IFNA4 EBF2 ANKRD11 IGSF22 UGT2A3 AGO3 PLEKHA7 MEA1 MAML2 EIF2AK4 SF3B3 CADPS GLIS3 OR13D1 OR7G2 ZSCAN2 SLC27A1 GAN ASH1L IGSF21 RANBP2 RARS2 RSPO3 C1RL LRBA ABL2 CUX2 AGO1 ROCK2 DNAJC13 ATP2A1 UBC BRD4 PHF8 ACER3 ACKR5 TBC1D9B DIP2A MROH7 CFAP57 BAIAP3 SLC22A10 VPS39 PHRF1 RRM1 AGAP3 AQP12A RPS6KC1 CCDC25 MBOAT2 IQCH LTK ESPL1 GNAI3 ALPK2 FAAP100 LRRC15 FLT3 KRT74 PZP DTX3L FCHSD1 ABI1 CHD7 FBN2 KAT2B NBAS CNTN6 ZNF34 MYH6 YBX3 TGM6 ARHGAP9 EIF3D CPT2 DCLK1 COPG2 URGCP SYNM IQCB1 OR10H5 MPZL3 ADAT1 CASZ1 ARID3A CLU HDDC3 TNRC18 BARHL2 SCN5A PRR5L FTSJ3 TTC14 POLR1G FCSK SETD9 NUP85 EPN3 RMC1 KDM6B HEY2 ANO10 TRABD H2BC3 GPBAR1 ATP8B2 MICALL1 FNDC1 DSCAML1 KDM4E CA13 APOBEC3C BHLHE40 BRPF3 AIPL1 MR1 WIPI2 ZBTB46 KIAA1217 INPP4B MROH2B POU3F3 KCNJ5 SPATC1L ERI2 SLC12A5 ARHGEF16 EIF5B HSP90B1 TRIM67 CLVS1 DNAI3 MRPS27 HSH2D FMNL1 VIL1 XIAP TOM1 STK38L EPS8L2 LIMS2 GDPD4 CSF2RB PPIL2 PHAX NXF3 FAN1 CRAMP1 PIGM CRYBG2 AK5 MAPK15 FHL3 CBLC MAPRE2 DCST1 XPO6 FAT1 SNCAIP MAVS AKAP12 SELE DMWD SFXN5 SYT15 KDM3B PMS2 HLTF INTS13 DENND2A SBNO2 OR1B1 ERF UGT1A6 PQBP1 SERAC1 PDK1 DDX51 DOCK2 NOS1 DNAJC5B GNA15 DENND3 ALPG UBE2V1 CCSER1 ITGA7 PDCD1LG2 PLD3 RETREG2 DHX35 OTOP2 RPS24 FAM149B1 WAS AKT1S1 LRRC42 PHYHIP ASPG STEAP3 UBR3 PPP1R13B CSF1 C20orf141 MMP25 SLC2A10 GARIN3 LRRK1 BLTP3A TMEM138 SETBP1 RPL15 TMEM38B SNX1 PCDH7 OSBP PHF2 SCAF11 PAPLN IDI2 KANK1 SLC26A8 POLR3C ZNF814 LRRC45 RC3H2 AKR1B1 ZNF746 COPB2 IRF5 ZSWIM6 CRB2 CFAP74 ROCK1 OR4B1 GGT6 RUNX3 PORCN FAT2 LIG1 TARBP1 PTPRZ1 EML3 NUP155 PRMT2IP KBTBD13 EMSY GLYAT OXR1 REPS2 TRIM5 AFTPH NCOR2 KCNB2 RHAG ZNF217 PCM1 IFT140 RCC1 ACSL6 ZHX1 CDKN3 FAM124B RNF217 CYP26C1 ALOX15B ABRAXAS1 FGF14 DSE KCNQ1 GPR162 MROH6 SLC30A5 LAMA3 TLN1 RABGAP1L EPYC SETD5 IL17RC ASPDH GANAB CEMIP2 ECPAS RGS11 IKZF5 WDR6 ZFPL1 NUP54 ALPP RNF14 HUWE1 CELSR2 CAPG COLEC11 SLC12A6 LGALS4 ATP2B4 ZNF175 AGPAT5 CHD4 AMELX DIP2C IL3RA NCAPG PIDD1 LDB1 FAM135B INTS6 MLH3 BCL3 TNFAIP1 PCBP3 NOP2 SPTBN5 TAGLN TEKT3 KLHDC2 STXBP5 EVC TNS1 CCDC39 PLXNA1 ANKRD18A BACH2 NETO1 CYFIP1 PAN3 RALBP1 IDH3B SIX4 TOP1MT HEATR9 USP46 NALCN ZBTB49 MPI PIK3CD GSN ABCE1 TMEM67 RNF133 GPS1 PPIH ZNF248 RUFY2 DUSP23 KCNJ11 MYO9B FAM76A LTV1 FCHO1 ZNF445 PLXNB1 SMC2 ABCA13 JAG1 BMP5 PCDHA10 NR4A1 ACY3 SERINC4 GATA6 TBC1D20 ATAD3A VPS13B NEK1 EPS8L1 BRAF ARMC3 MYOG LYST SELENOW DAPK3 ADGRB1 LRP1 PTAR1 ZNF576 MAGEF1 MAN2C1 STRN4 FOXK2 DNAH5 MRAS ZNF221 PTGFRN SYCP2L ZNF254 ZNF544 MUC16 GRIK3 DNAI7 UNKL COQ3 ATM TARS2 IPO4 OR6C65 RAVER1 HK2 TSGA13 ZNF875 FLYWCH1 NRROS MMP9 TPO VPS37D TNXB PPP2R2C CNKSR3 CRACD INPP5D RFX2 WWTR1 CLTCL1 TMEM68 ZNF418 TPCN2 AGAP4 ITGA4 HDAC11 RNF213 CC2D2A ZNF469 MORC3 ITPRID1 LCE1D RASSF9 PLA2R1 GALNT9 NAA15 POLR3A NOX5 NEURL4 DOK4 NR1D2 MKRN3 MAP1S DST TRIP4 ASAP3 CTAGE1 ZNF878 GRIA4 PFKP SLC35F2 HELZ CEP162 BMPER KPNA1 TNK2 PRSS27 LIFR ZNF441 GPR50 MDN1 ETS2 ZFHX4 NEMF EEF2 EXOC1 DCHS2 NFYA PRRC2B TIMM10 GATA4 SLC45A4 RORA SCN4B KCNJ15 SLC16A13 EFR3A TAAR6 CDYL2 ZNF563 NAA20 CDKL2 AACS FZD8 CNN1 RAD9A CAD CAND1 UROD MALSU1 RHOT2 DSTYK RUVBL2 GPR20 MFGE8 HYAL4 RIMBP2 DTNA MYOM1 RNF141 FRZB ALAS1 FBN3 RAD17 HR RNF38 LAMP5 ERBIN WASHC5 CDC42EP3 TMEM125 CCDC13 TPD52L1 ZDHHC18 PRODH SPRED2 TAB2 CYP2J2 SLC36A4 MORN5 ZCCHC8 TRIM65 SERPINA3 RP1 KLRB1 ZNF638 COL1A2 JDP2 SPAG17 ABCA4 HNF4A SLC5A2 TMED5 KIF15 VANGL1 PPARA CRHR1 SLC5A6 TCERG1 NCOA3 POMP CNGB1 ZFTRAF1 PI4KA CCDC9B RAB2B MGA RPL5 BRIP1 RIMS2 ANGPTL5 AHCY ITGAE VPS13C COL20A1 MTOR SPARCL1 MYRF FCGBP AFP ATP13A5 OR2B2 WAPL KCNA3 KSR2 GABRP WDPCP CAMSAP1 EXTL3 HMX3 KIF1A SLC6A9 RFWD3 TNR GC GNG12 CELSR3 USP4 HERC4 ALDH18A1 MKI67 ZNF675 CPSF4L FAT4 RSBN1 DCAF12L2 C10orf90 ZNF536 ABLIM3 KCNJ14 ZFP62 PIK3R4 MPP4 IVNS1ABP LNPK KCNIP4 COL15A1 NF1 PCNT EZR PPFIBP2 UBQLN1 EEPD1 TMEM127 PRKCH ASCC3 LZTR1 PEG3 PRKAR2B BLNK LENG9 SLC25A53 RANGAP1 EXOC2 MARCHF2 ANKS1B ELL2 MASP1 STAT5A GRM2 LPIN3 FAM171B ZNF219 KCNQ2 COL4A1 TRIM58 TSHR PLXNA3 CDH23 SLIT3 PRG4 ADAMTS15 SLAMF6 CNKSR1 EFHB KLF4 PKHD1 CCDC57 CBY2 SH3TC2 SMCHD1 NPRL3 PPP1R12A KCNMB1 BRINP3 OR5T2 SDAD1 TBC1D4 DNAH10 IKZF4 SYNGR1 ABCC3 COLGALT2 DNAH6 BAG4 CYP7B1 CCDC158 KRT84 ALDH1A2 TUBA3D PSPC1 AFAP1L2 HTATSF1 TAS2R14 ASTN2 KLC3 TBL3 ARHGEF5 HIVEP2 IRAG1 KDM5B FAXC PLEKHM3 SMCO4 CYP26B1 KMT2C NOS3 CLDN4 ECHDC3 SLF2 EPAS1 ABCD3 CD2 CORIN TFDP1 EDC4 GJA10 NFE2L1 ADAMTSL2 ZC3HAV1 TPSD1 OPTN LMLN OR14C36 TESK2 KIRREL3 WDFY4 MMP16 SNX14 SLITRK3 LRRFIP1 TENM2 GGA3 ZFHX3 ANKRD33 RNF214 NIN LHX2 DOCK6 IKZF2 NKX6-2 OTOA HERC2 TP63 CNPPD1 NUDT21 ARMCX5 AIFM1 PDILT ECE2 RNF183 CCDC180 TRIM10 TM2D2 PTPRB CACNA1H BAZ1B DENND2B SPATA9 KIAA1549 ERBB4 RIC8A PAPPA2 MYORG OMA1 HAP1 TSC2 EHBP1 KANSL1 CFAP276 SLC26A2 CTNNA1 NCOR1 GLYR1 PIAS1 GATA3 ABRA IL36R ZNF37A QPRT WDR7 ZNF623 NKD2 TMEM175 DNM3 NAA16 JMJD1C CPA3 MORN4 ABCG1 DDX10 AKAP6 SART1 TOM1L1 KCNJ16 ACE PHETA2 NOL4L RPTN BOK KCTD5 HSD17B4 THADA SLC17A5 NRF1 SSBP3 CLK1 FGFR3 CEP250 SLC47A2 PAPOLB SELENOI CFH OBI1 FUT9 ZBTB10 CCAR1 NFE2L3 SMAD4 MYOF GPATCH1 CDK5 DYNC1LI1 ASB17 PLPP1 CELF3 TRIM47 ANGPT4 CNPY4 PTPN3 SNAPC5 PHEX IL31RA MECOM ARHGAP26 TRMT13 EFNB3 CD86 SPG7 SESN3 SCUBE1 GON4L KRT3 ZNF704 RPL10 NOTCH1 ZNF707 IL2RB ZP4 PRCP GSPT1 CHKA ARID1B MACF1 KMT2A SMTN KANK4 N4BP1 MAP6 LENG1 CRB1 DZANK1 CAPN9 FBN1 DDB1 SLC29A1 PPFIA2 GCDH DNAH9 HOXD10 DCXR ADGRG6 DOCK3 ANKAR RHOD CNTF AGO2 TRAIP MTF1 GPRC5C MED20 FAM161A CHL1 XKRX SF1 RETSAT ZNF528 HSD3B2 PLS1 NAGA CYFIP2 NCAPH2 NARS1 TMEM54 DNMT3A ANKS1A CLNK PHF6 STK32A ADGRL1 ILK C9orf50 THBS2 CPT1A PXDN FANCF LAMB1 ZAN CYP11A1 TUBGCP2 ELOVL6 SLC44A5 C6orf120 UMPS DSG2 DENND5A MEIS2 AHNAK FERMT1 KNDC1 ENTPD3 APBA3 ALG13 ECI1 CLUH LOXL2 FOXK1 FBXO31 ESAM PRIM2 ZBTB7B VSIG1 ZNF174 PFAS USP16 ZNF829 IGHMBP2 NCOA1 ADAMTS2 NUFIP2 FMN1 NEURL2 NKTR ECE1 ADAMTS16 KLHL29 PCOLCE SLC1A5 SLC9D1 TSKS MAPK8IP2 ERLIN2 AP3B2 MYEF2 BMS1 PLEKHA5 SPEN DMXL1 BRINP1 ARHGEF3 PAF1 TP53 RBFOX2 LRCH4 TAF1 FAM174B GRIN2C CDK13 SMARCA2 SCAPER LVRN INSC ITSN2 AP3B1 ITGA9 LAMB2 STK11 GIGYF1 TRIM41 ROBO2 WNK2 CMPK2 TBC1D19 CEP170B FBXO4 PRKAA2 PHLDB2 PRPF8 ZW10 RPRD2 B4GALT3 ZMYND19 PCDHB8 KCNJ12 C7orf33 ELMO2 ARHGAP42 CCNB2 KAT6B PRMT8 HHIP PSMC4 TIFAB PLCL2 TASOR2 MAP1LC3B CATSPERG MASTL LRAT CLTA XIRP2 NUB1 CASP8 MRPL15 MAP3K19 PLXND1 VPS4B ASPNAT RNF208 ITSN1 TSPOAP1 DISP1 RGS20 RGL3 ZNF57 COL8A2 NHSL1 RFX7 RNF220 SGK3 DPYD PPP4C MYO7B MARF1 MTHFSD PRICKLE3 CRIM1 RNF207 NOTCH2 CECR2 DNM1L ZNF782 NHERF4 HDAC7 SNX9 TANC2 FLT4 MYOM2 UBXN2B EXD3 UBAP2 RABGEF1 LAMA1 PKD1 ADRA2B GIT1 SVEP1 PEX2 SUPT6H PTCH1 WSB1 EPB41L4A PAFAH1B3 ADAM32 NHLRC3 MIPEP WDHD1 NCAPD3 KDM5A FAM217B NISCH TLE5 BTN3A3 ABCC2 ITPRIPL1 MYBPH ZNF502 SEMA3C ELFN2 HOXA7 GSE1 RAB11FIP4 COL5A3 TOP2B MSC RTP4 DHX9 DMXL2 SYT3 ITM2A ZNF510 ATIC PYM1 GPN3 MAP10 HOXA10 EML5 PRKG2 TNFRSF10B DAAM1 OTUD7B CCDC92 LRRC37B OGFRL1 TERF2 HCFC1 SI FGFR2 NAALADL1 ACHE EIF4G1 PAK3 PRKCSH PIGS AFM TRIM63 NYAP2 ABR ZNF79 PER3 TLK2 TGFBR3 ZNF32 TBCD OR9K2 RMDN1 IARS1 HSPG2 CA3 SON ESRP2 CLSTN1 SCN1B SMNDC1 IL12RB1 TMEM18 ENPP5 SCEL CES4A RGSL1 CTSK ERBB2 SETD3 MLANA MYO18B CD164 CERT1 NEBL UMODL1 MAPT SLC22A13 B3GAT3 ZNF652 PEX1 CASP9 LNX1 SEL1L2 UBXN11 PGM2 POLRMT TIPARP LIPJ TBX2 SPATA4 CKAP2 RXFP3 RTN2 RBM8A MAGEE1 SEC13 OSBPL8 IGF2BP2 ORC5 FIGN LPA SERTAD4 ATAD1 IL11 FAM124A BTBD8 TPD52L2 SNAI1 LRP1B TUBB6 ZNF346 PAPSS1 INPP5E CMKLR2 SIRT2 HMCN1 SERPINH1 OR5M1 SOS1 ZNF326 RYR1 FSIP1 SACK1H RYR2 SMAD6 NFKBIB GUCY1B1 CTDSPL2 DHDH OR2D2 NUP62 POLE GRIN2B ASIC4 ZSCAN12 CDADC1 EQTN ZNFX1 OSGIN1 CHAMP1 ANKRD36 ATP2C2 ANP32A DNAH8 XAGE5 WARS1 SEC24A CCM2 PCNX2 PI4KB ZC3H12C CATSPERT SLF1 POLR2F GAD1 PDPN RASA1 ABHD12B ARID1A CORO2B SMCR8 PROCA1 RUMY1 PXT1 PABPC4L SLC30A4 MCFD2 MON1A BCL9L ZNF513 PLBD2 KRT32 KCTD20 NPDC1 WWC1 CLPB BRWD3 CST4 MAGEA12 HYDIN GTPBP1 AKAP8 UGGT1 AHNAK2 RALGDS CTBP2 MEGF6 ZNF750 RHBDF1 ANXA6 ZMIZ1 HIVEP1 SLC2A1 SNX18 ING3 ELN NCKAP5 HELQ RPS5 TLK1 UHRF2 SNTB2 RECQL5 DYNC2I2 E4F1 CBL PLXDC2 ZNF41 KIF5B PLEKHA3 EGFL7 METTL25 GALNT11 CPD GNE HK1 LDAH PPM1M OVGP1 ACO2 CNDP1 ARPC2 C12orf56 TULP4 USP1 PGGHG MOGAT2 CTU2 TFIP11 MDC1 CPED1 AKAP13 KNOP1 IGF1R OPCML CYP3A4 KMT2B PPP1R3A LRRC43 PRKACB IAPP OBSL1 TENM1 LARS2 AMT ASXL3 DCX DLEC1 EXOC8 KLHDC4 DLG2 ARHGDIA NUP210L MAMDC4 CEBPZ MYO7A DEFB128 SAMD8 ASPHD1 SUPT5H IARS2 ZNF560 RIPOR3 MYH7B SPIRE1 CDH9 HIP1 MAP7D1 TJP2 PSMC3IP FOXD1 NFKB1 SSTR3 WDR74 CHRNB4 SHOC1 BRSK2 SACS NPLOC4 CYP4F11 TNFRSF25 TBX1 NUDC ARHGEF7 PGBD3 ARHGEF4 RPEL1 GOLGA3 APOB NEK10 TRAPPC10 MOV10L1 C1orf94 TAF4 CACNA2D4 UBR5 MAPK8IP3 PELO DNAAF9 COL4A2 SLC30A3 PHF1 SF3B1 PPFIA3 NCALD FLG PKN3 APLP2 PDZRN4 CTDSP1 COPG1 PPP1R16A SESTD1 PLXNC1 PSG2 GREB1L TRRAP FRY TBX18 PCDHA12 ATXN2L IFT172 PIAS3 QTRT1 MARCHF5 TPTE PARVB CLDND1 MUC17 DHX8 CSMD3 LCA5L PRDM6 NSG1 NPHP3 APBB1 HCAR3 DGUOK USP8 ZC3H14 FEZ2 MYCL ELAPOR1 EEA1 TECPR1 FARSB SAMD11 ALX4 ABCB6 ABCA7 PPP1R3C MAGEC3 FKBP8 RIOK1 ALDH3A2 TRIM2 VEGFD XRCC5 HAO2 IGDCC4 PYGB SMARCC1 LONRF1 MKRN2 ST3GAL3 RPS6KA2 DDIT3 CTNNB1 TECPR2 NGFR ATP6V1B2 SNX13 EIF4A3 USP5 LRRIQ3 COLGALT1 GPR156 WWC2 CNBD2 SLC2A7 MIGA1 CACNA1E LIG3 SIPA1L1 PCDH10 ZNF233 SLC15A2 IQGAP1 TAX1BP1 UFL1 CHAD NCKAP1 KIF5C OFD1 ZNF496 PAIP1 EOMES PCSK5 INPP5F PTK7 MRPL28 FIP1L1 FOXM1 PREX2 CEP170 DVL3 ZC3H6 ZNF214 SH3BP4 RAB8A GALNT14 SEMA3A EYS SCN9A LARP1 PTEN ADAM7 ADAM18 EIF4E2 RIBC2 NOD1 PSMD12 MRPL1 NLN KMT5B DDX60L ARHGAP44 TMEM86B TGFBR2 MYO16 KMT2D EP400 CHMP7 QTMAN NEB RAF1 FCN3 HIP1R LRRC32 BCL2L11 PSME1 RBBP8NL BEND3 USP19 GLA DDR2 MICALL2 UVSSA EXOSC4 RACGAP1 FABP2 UBR1 UNC5B GPR150 HHIPL2 FOXC1 ZFC3H1 TLCD2 SNAI3 ZNF184 ATCAY INTS1 ADGRE1 INTS14 CIPC DROSHA CHST9 FIG4 ATG2A OR1E2 COX18 MX1 IL11RA CEP85 ANO3 NAE1 USP44 EMC1 FAM3D BOD1L1 SYTL3 TSC22D2 KLF2 CD1C RFLNA FRAS1 ADH1B LDLRAP1 ELOF1 XRN2 OPHN1 ZNF764 BANP SLC22A4 MED24 SLC22A1 PLVAP DEPP1 TTK PYGL HEPACAM2 TRIM37 OPRM1 RELL2 PVALB PCDHA6 SMURF2 OASL FMO5 FBXO10 LMAN1 BUB1 CDC5L PHKG1 DLC1 SCNN1D GIMAP6 LMBRD2 INTS2 RIT1 CRLF3 PTPRQ CBY1 FZD3 DYNC2H1 LZTS2 BORCS8 NYNRIN CASC3 ADAM33 MORC2 TMEM145 SMARCA1 PCDHB1 GRINA MFSD8 LIG4 KRI1 TYRP1 TIMM44 LRTM2 COL6A6 AREL1 TMF1 UNC79 SOAT1 ACTRT3 CENPE PIK3R2 HAUS3 MYH8 KRT13 COPS2 SLC17A4 NOP16 GARNL3 ZNF683 EDEM1 AOPEP ITPR3 NTM TTLL5 EDNRA ZDHHC16 LRCH1 ZNF224 BRWD1 PIAS4 MUC4 TCF12 LRTM3 BPTF GOSR2 PSMC1 RASGRF2 SEPTIN3 RIMS1 PIK3R5 GNPAT PDK2 DPY19L1 NAXE DMBX1 UNC5D PARP1 DNAJC28 TMPO AP2A1 ALDOB PTPN13 NOMO1 MIB2 RD3 ZNF766 HEPACAM AMZ2 ASCL3 TMPRSS2 ATRNL1 CNTLN SLC25A23 ANKRD40 IGF2R DLD ACCSL NAT1 CARD14 IFITM2 HNRNPF TRPV4 MYO1G NRG1 FGF6 RPS6KA1 GPHN CYP2U1 GART ZNF646 CACNA1A ADGRL4 PRKD3 DEF8 ST8SIA3 BAIAP2 MTMR3 ACTG1 SLC16A12 NFKB2 PPRC1 GPT2 SRRM2 CALCRL PCDHGA12 OBSCN GPR158 SLCO5A1 LRP2 ODF2 UBE2B ETV3L CLIP3 PTPN11 CFAP298 KAT5 APOBEC3G CCNL1 PKP2 LGR6 ATRX IFRD2 PIEZO1 CCNB3 ADGRL3 SNRNP35 UGT8 AGBL4 LRP5 DISC1 BBS12 NPAS3 TAB1 RNF10 ALK ANKRD28 EIF4G3 TRIM28 PTPRS ADAP1 BCKDHA SCN10A PKP4 B3GNT7 COG2 CCDC171 AMBRA1 MTSS2 NKAPD1 GGN MLF1 FKBP1B DTX1 MSLN SEPTIN4 LCE4A ARHGDIB SPG11 CIT ZNF407 FRMD5 ZNF234 TBC1D1 RNF20 PPIB PITX2 MED13L ZNF500 PCLO BACE2 GARRE1 GCNT3 SYBU KCNH3 FRYL ADGRF5 ALS2 LMTK2 LATS1 DHX38 NOX1 EGR1 ZNF408 TRMT9B POLL VWA3A FEM1A TIAM1 KANSL3 GTF2IRD1 DDX60 ACER1 DPYSL5 ICE2 GPRASP3 ARAP3 MAP3K3 SLC38A10 CLSTN3 OS9 AGPS PPP1R7 CCDC88C HSP90AA1 DNAH12 ZNF853 CRACDL DHX33 SRPX2 GJA1 SLX4 TMEM232 WASHC2C CFAP65 KIF14 SEPTIN8 LRRC4C OR2Z1 NAV2 SLC10A7 OXSM TMEM161B PIK3C2G SULT4A1 CEP95 ABAT JMJD7-PLA2G4B MTSS1 AGTR2 BPIFC YWHAB ERBB3 FAAP24 LDLR LZTS1 FEZ1 LCP1 FGF12 TMEM63A KRT1 NAB1 NFATC2 RAPSN KCTD9 TMEM214 KCNH6 RHOBTB2 MYH11 UTP20 ADAMTS17 SLC39A14 CPNE7 EPDR1 ZNF268 MAST2 DBR1 CNOT1 TUBGCP5 VWA5B1 CPSF1 PRRG4 DLGAP5 MYL2 PSEN2 OCA2 NLRP7 MUC12 SNX11 ITGB7 DLL4 COL4A3 JAKMIP2 CPA2 FERMT2 MRPS31 BLMH FAM110B EXTL1 LOXL3 RRAD SBSPON GCOM1 POLQ CNGA3 KLHL5 CCT3 HMMR RGPD4 USP34 PNPLA3 TMC5 IHO1 SP110 GDNF CBX8 GET3 GBF1 RBM27 OR52I2 ANKRD50 S100A10 CDH13 ZNF277 MED12L RUVBL1 ALG6 AIFM2 HID1 DUSP8 WDR37 SEZ6 SKAP2 CDH18 C1GALT1 DOCK4 GPR151 SLCO1B3 CFAP44 ATP2A2 NSD2 UBE2H NRG3 DAZAP1 DDX17 MAK16 JAKMIP3 PSTPIP2 TMED10 BRPF1 DTHD1 ANO7 EXOC4 PLXNA4 ZNF607 ANKH CDH12 TOMM40L MAN2A2 MROH1 MYOZ3 KLK4 CEACAM16 EFCAB13 TNS3 EP300 PIWIL1 PRMT1 CABIN1 ANKRD1 UBR4 PRPF3 CUL1 ZSCAN20 RSPO1 KRT15 NAT10 RIMS3 CALML6 BCORL1 KHDC1L AXDND1 DPF1 PRKD1 DDX5 RPUSD4 GLIPR1L2 ATAD3B SLC38A1 DGKA OAS2 MYO15A ATF6B LRRC7 TRIM6 SHROOM3 COL7A1 APLP1 TTC7A KRTAP20-1 HNRNPK SHTN1 RPS6KB2 SLFN12 SLC15A3 STAB1 ACBD3 CDR2 NUCB1 NEDD1 URB2 HECTD3 CD300LB ARHGAP21 ETFDH ATG3 RLBP1 RNPEPL1 KMT5C TMTC2 PTBP1 KBTBD12 SGSH WDR86 BSG PDLIM4 DARS1 KCNH5 CTNNBIP1 NIBAN3 GRM6 BCAP29 ZFYVE1 NRXN2 ELAC2 PDGFRB EML6 SLC6A3 PSMB1 AMPD3 TNFRSF14 TGM2 DSEL UTP14C SMG6 AKR7A3 RXRA JUP VPS53 LIN7A SDC1 GTPBP4 MATK ARHGEF10L PFDN2 SDK1 TENM4 PCGF5 DNAJB1 TTI1 TP73 RAB10 MINK1 SLC12A9 ZBTB17 FNDC3A CTCFL ABL1 NEO1 IL1RAP UGT2B11 KIAA0408 PLXNA2 DISP3 GPR135 PCBP2 OR52N4 CLK3 PPL RNF44 SLIT1 MAGEC1 ZNF521 EIF3H SSC5D SPATA2 APTX TECTA PHF20L1 WHAMM DBF4B FOXRED1 KRT8 EVI2B BCL7C WAC CYP21A2 ACSM5 DNAH17 HNRNPA1L2 DIDO1 CPOX PHIP USP35 ANLN PHPT1 CREBRF DALRD3 CDC42 LRRC66 BMPR2 SPRY1 NTRK1 ZSWIM8 PES1 PCDHGA3 ZNF181 TBX5 TRPC5 ZNF436 MSH5 ELP2 NADSYN1 C22orf39 ZEB2 NFXL1 SUGP2 GABRG3 ADGRA3 SPTA1 VWA7 MRM2 STARD3 ZNF106 CCR2 EPHA1 SLC26A6 PAK6 LAMA5 TRPM6 PLEKHM1 PSMD6 MAP1B B3GALT5 NSD1 ATP1B2 SPATA31A1 CR1L RAP1GDS1 SMPD4 SETX ENKD1 MMADHC ARHGEF40 SACK1G VEZF1 ASCC2 KDM3A ARHGAP32 ANGEL1 ULK1 TRAP1 CUL4B DDX19A COQ8A ACTB MTDH IWS1 AAAS TENT5A TOGARAM1 TM4SF20 UPP1 BTBD6 CARS2 ATP4B MAPK9 MOV10 GTF2H1 SLC7A14 SCAP VIPR2 BCL9 CUZD1 IPMK CDKN1A TSEN2 THOC7 SYT13 CNGA2 KLHL17 PRP4K TMEM135 IL12RB2 SSH2 BICRA SGCZ TMEM31 ZC3H7A ZNF292 FGFR4 EPHA7 KIAA0753 ADCY4 JPH2 MAP3K7CL PFKM TMEM200A BAG6 PLEKHG4B TSC1 DPH6 RFC4 CR2 OR1L3 MYO6 RDH5 FLNC AFG2A GPSM2 PTPRU CSNK2A1 PLEC NOVA1 OAZ3 RBP1 CATSPERB XPC DDX3X LAMC1 PUS1 HRH1 PDE3B TNFRSF21 RRAGA PLCZ1 PCDH1 DPP9 CDC27 NRIP1

Column: mmc3.xlsx-Controls-Unnamed_6
Caption: Supplemental Database 2
Genes (877): KMT2D BCL7A TSC22D3 IRAK1 KCTD14 OR10K2 CAMK4 DCX SYT16 LNX2 IL7 SKOR1 ROBO4 A2M PLXNB1 MACC1 KIAA0232 CYP4F12 RC3H1 KIAA0753 LRP6 ARFGEF3 GLRX3 RAI1 TMC5 GLIS1 ANKRD26 DNAH17 CBX5 OR1F1 KCNA6 ANKRD34B TLL1 ABCB11 CIT ZNF423 SLC25A26 DZANK1 IGLON5 SPOCK3 CLDN12 VWA5B2 PIEZO1 SCYL2 MUC16 NSUN6 PJA2 MUC5B CYLD HNRNPD WDR87 CHRNA9 DHX37 MUC4 ATRX ACSM6 PLOD1 DIAPH3 PCM1 ZDHHC16 KLC2 DCLRE1B LRRC32 MYH10 HIP1R WDPCP AHNAK SIGLEC9 USP8 HPS6 ANKMY1 GBA2 INSRR SACS BRD8 ARHGEF10L SYNGAP1 TRPS1 EID3 AGAP3 ALG6 PHF14 IZUMO1 MYO5A ABCA13 IRAK2 LAMA1 TTC21B ANO9 GNL2 AKR7A2 UBE4A IGSF10 NUDT16L1 TMEM170B KMT2E NUP155 MPHOSPH9 OR9A2 TXNDC16 PHF10 SERPINC1 ESYT2 NFKBID PHKA2 SASH1 ADGB PIDD1 PTPRM ZNF672 MAPK8 ARRB1 MUSK CPLANE1 PTPRN2 ADGRD1 FGD3 PODXL2 SLITRK2 RNF213 CNTN6 MAP4 GART BRD10 APOL6 GIMAP8 NAA38 STEAP3 CDC7 GGA3 SGTB RAB3GAP2 CLDND1 TBC1D10A PGAM5 HYCC1 SPAG5 MOGAT3 ADAM23 PRSS53 OLFM3 SETD5 DOLK IREB2 ARL6IP4 SYTL3 TRIM46 PTCH1 MRPS27 FTO PAFAH2 QKI DPH1 RIT2 ZNF780A ASAP3 LGR5 RRAGB SDHA KCNH1 SEMA3E CAVIN2 ZNF155 ZNF780B GSPT1 RECQL5 FRYL NSL1 PGM3 TDRD5 LRP1 WASF3 CALHM5 ADAMTS12 CSNK1D TMEM151B AP5Z1 CANT1 ABCA4 UTRN ATP5F1B POLR2A PLXNA3 TPCN1 C19orf47 PRKCG DNAH7 LIPE DRC7 ANKRD11 MADD BIVM EPB41L3 CLIP2 MED12L PHF8 VPS35L PRORP IFT57 RAPGEF4 PCCB PENK ZNF407 SCOC ZNF526 PCOLCE2 SH2D3A PCDHGA11 PSG5 COPG2 INPP4B MED13L PRSS38 MTFR1 PLD5 HEATR5B KDM5C HNRNPLL HS3ST6 SPTBN2 NEK6 CRTC1 MTNR1B CD19 RPS6 OTOF TNRC6A TPPP C11orf87 ELOVL3 CDH23 SESN2 GPAT2 CSTF2 OLFML2A DOCK10 OGT DDX1 OR10Q1 PPP1R7 PRSS3 ARPP21 RHBDF2 BCAR1 FOXK2 LMOD1 AKAP13 ZBTB34 SRRM5 ESF1 VPS11 ADH6 CFAP57 DHCR7 IFI6 VEZF1 TSEN34 SLC12A2 CLUH HIVEP2 ARHGAP11A PHC3 NCKAP5 HK2 TMEM174 LTBP4 DCLRE1C FER1L6 ZBTB49 TRIP11 VPS18 TASOR2 TLE3 TUT1 FUT1 NTRK2 PITPNM3 PNPLA6 PRKX SBNO2 SRPX CADPS CNTN1 ITGAM OR1J2 GMPPA EP300 ZW10 GPR82 MIB2 KIF4A PSME4 CCPG1 HABP2 APMAP TBCK SPTBN5 SLC9A5 STAM PHLDB3 GNA14 KRT82 IBTK TLR9 PCDHB8 TMX1 INSC POLR1C SHPRH MYO1C PGC LONP1 SPTLC2 SLC4A10 ANPEP ZNF267 HDAC7 PTH1R ALDH1B1 HDC CHRM4 IL16 CSNK1G3 MCC TOP6BL GPN3 CCSER2 CHD7 TXNL1 NUP93 RALGAPA2 C2orf78 SPATS1 ZCCHC24 ESRRB LRPAP1 VPS53 POGZ LCOR MKNK2 MLF2 CACNA1D SBF1 PRKAR1B SUPT16H QTRT1 CSRNP3 NBEA UBTD2 MON2 ARHGAP26 CRIP3 TBC1D14 BICRA SLC8A1 EPS15L1 BRCA1 SPMIP3 OSBPL3 ADRA2C PKP4 DIP2C CNOT4 SLC16A13 STARD9 NR1I2 SPINDOC TPRA1 EPB42 FCRL3 ASCC3 RHOBTB2 TRAM1L1 IL20RB OR6M1 CTAGE1 PAQR3 PLXNA4 HELZ2 STIP1 YIF1A NRF1 CDK14 SMTNL1 PXDN CPZ CDC42BPG VIPAS39 TMCC2 UTP25 DNMBP GRIN1 ADSL ZBTB11 TENM4 ABCA12 OR6C2 CYP4A22 SPDL1 TNFRSF19 NAALAD2 PAPOLA ITGB3 SRPK1 IFT172 IL6R KANK1 MCM3AP STPG2 MYCBPAP EXOC2 ANGEL1 ATP13A1 POLR1E ATOSA KRT83 PRR16 FAM149B1 ITPRID1 SLC24A1 STX3 PASK DRC5 MCF2L DPP4 SF3B4 SCYL1 KDM4A SF3B3 PTPN14 CYTH4 SSX5 GRIA1 DOCK9 RYR3 NXPE2 SPATA31D1 CCDC27 ABHD16B IFNLR1 CPED1 KRT12 DSCAML1 DDR1 GTF3C5 HAPSTR1 CENPW ACCS TENT5C RB1CC1 ACO2 GLS2 NDUFC2 ZNF174 SLC30A6 THRA SLC27A5 DENND3 WRN SDK1 CBFA2T2 EBI3 CLASRP TELO2 SNRNP200 GPR171 GPC1 SLC38A8 EPG5 GPR119 MAPK15 AGTPBP1 ATG14 DHPS WDR6 FAM184B PKD1L2 TRIM5 SLC5A9 COL12A1 SMPDL3B VAC14 DNMT1 SLC23A3 ADAMTSL1 SLC52A2 SF3B1 OR4M2B COMMD6 AAMP DGKD ARID3B MCEMP1 WRNIP1 C14orf93 NCAM1 SPTBN4 CDC123 RMDN2 JPH3 GDF9 CSRNP2 KLHL21 UBA7 N4BP1 LAMA4 ADPGK CCR9 PPARD IFNA4 DSCAM SLC26A7 TBC1D25 UPP2 PREX2 HMGB4 SPTY2D1 APOA2 RNH1 RUSC2 PRC1 USP54 MOV10L1 MEF2D DPEP2 PIK3C2A SPRR3 SMG7 SYNE2 PDE3A ITGAV RFX3 NDC80 TNN FREM2 R3HDM1 LRRTM3 ZC3H7B ARPC1B RTN4RL1 ITM2C SHANK2 DYNC2I1 HTT KLK9 MBD3 UNC5B RRBP1 ACP3 ASNSD1 SNX29 JCAD HMGCLL1 KIF16B TGM7 RGS7 NFE2L1 SH3RF3 ADAD2 IL22RA1 CYRIA UGT2B4 PTPRF DLGAP3 CHI3L1 IAH1 ENPP3 PTGES2 GH2 RANBP9 MMP8 XRN1 ZNF320 LIPG PROB1 HDGFL2 FSAF1 PRPF8 SCP2 CRIM1 RNF31 BRD2 CRLF2 CABP5 STIMATE THSD7A FGD5 TCF12 DYNLT4 IRF2 RABGAP1 FBN1 MAGEL2 XRCC5 NECAB3 ABHD5 SBNO1 ZNF319 FOXD1 MTCL3 ASXL1 TRIM37 SETDB1 PLIN1 ANKRD55 YLPM1 GMPR2 MAP3K6 VWF TMEM89 PTRH2 EPHB1 IFNL1 CPSF1 MYO18A PRR27 MYH8 MAPK9 DOCK4 RTEL1 MINAR1 DDB1 CNNM2 KAT6A DOP1B PSME3IP1 PDE4DIP SLC6A6 AGO2 LTF ELL3 SPATA20 XIRP2 ACTN1 ST8SIA2 SORL1 GFPT2 GRAMD4 MIS18BP1 MOB3C NNMT BCLAF1 NIPAL4 ICAM2 ARID3C TMEM79 TYW1 TPH1 ZYG11A CCDC15 SCCPDH RAD17 PLXNA1 TMEM63A KIF14 SERPINA5 CHST2 GAPVD1 OR2F2 PRDX1 PDCD4 RANBP6 ZFYVE9 EEF2 DUSP4 KIF21A KDM1B CD248 EZR TNPO3 SERAC1 TENM2 S100G TMEM39A C10orf53 SCN3A SNED1 PPP1R3C MYCBP2 DHRS13 CYP2D6 OTOP1 PPP1R12B CLEC3A MYH6 FGFR3 ZNF77 DOCK1 CNGA1 RIMBP2 NLGN4X RAPGEF2 BRF2 IARS1 SEPTIN9 PRCP ZNF830 AGBL5 PELP1 PLXND1 MAML3 PDS5A THBS4 GRAMD1C ENAM FLAD1 CATSPERD CSF2RB OR6C6 GASK1B WWP1 ATP1B4 OR13F1 LPCAT3 OR6V1 CCDC116 KRT39 SCIN POGK RTCB SPICE1 ZDHHC11 IPO4 WWC2 DCST2 NDN CSDE1 ATP6V1D SNF8 U2AF1 EDNRB TRIM9 THOC2 TMEM214 MAP3K19 RIC1 ABCC1 SPAST CTXN3 TTLL1 ALCAM STAG3 CTNND2 ADARB1 SMAD5 NAA20 CTSB IPMK CDH3 PRKCB ZKSCAN7 CFTR MYH7B KRABD2 CCDC83 VWDE CEP83 ATG2A ZNF384 PPRC1 DHX30 APEX2 WBP1L LRRK1 ACSF2 MRPL48 MX2 RPS6KL1 ADAMTS2 NCOR2 COL11A1 ADCY8 GZMA MTHFD1L NRROS MAP2 USP34 FAM184A AHNAK2 RGSL1 CRKL OR2M2 NECTIN1 PORCN MYPN DNAH10 DBF4 DDC TMC1 TSPOAP1 ARFGAP1 STARD8 RABGEF1 ARHGAP12 RASA2 SCN5A LAMA5 BAHCC1 DHX15 PABPC4L RNF123 NEFH OR10P1 P2RX2 PLXNB2 CAD ARHGEF11 NAV3 PABPC1 TMPRSS15 DRD1 RAPGEF6 TENM1 ADGRB2 COL4A4 SLC15A5 CCDC112 ABCC6 ANO10 DOCK2 SLC6A17 JAKMIP1 HIVEP1 BECN1 KDM5B SLAMF6 ADGRE1 SLC7A2 ESYT1 RFX4 ZNF354A LCT RNF40 IGSF1 SMG5 TBC1D1 TTN MACF1 CCNG1 FIP1L1 SYNPO C11orf16 ZNF554 ZSWIM6 CFAP77 GUSB CGN ZNF44 APOB DPP9 COBLL1 MMP15 COL21A1 TMEM258 CERS4 SIX2 ANKRD44 LPA RMND1 FLG CORO2A SHC2 PSG3 TSSC4 NDUFA8 MYO1A EIF4G1 SLC43A1 ZMIZ1 RPE65 WDR26 SRRM2 MAPK8IP3 BYSL GRM4 ZFYVE26 CPM

Column: mmc3.xlsx-Controls-Unnamed_7
Caption: Supplemental Database 2
Genes (888): C14orf93 WDR26 KRABD2 DDC FOXD1 IRAK2 GPR119 HDGFL2 TBC1D25 OR13F1 TLR9 FTO GMPR2 CCDC15 MACC1 SMPDL3B APMAP TSC22D3 MKNK2 NDN NAALAD2 RTN4RL1 AGTPBP1 KDM4A XRCC5 GBA2 ICAM2 ADAMTS2 SLC6A6 EPB42 AHNAK YIF1A SYNRG NEFH VPS11 IZUMO1 RASA2 ENPP3 PNPLA6 TMEM170B ANKRD34B ZNF423 DOCK1 MMP8 UNC5B HIP1R OTOP1 GFPT2 IFT172 CORO2A LMOD1 MX2 KRT83 CHRNA9 R3HDM1 MCM3AP MUC5B RABGEF1 DOLK HIVEP1 SEPTIN9 SLC52A2 ENAM OR6V1 CSNK1G3 SPMIP3 GIMAP8 BYSL HYCC1 SACS TNPO3 HNRNPLL SGTB THOC2 SETD5 CRTC1 COMMD6 ACTN1 ZFYVE26 WDR87 TTN C2orf78 SETDB1 SCYL2 USP34 NRROS SLC38A8 HELZ2 MTFR1 ABCA4 PLXND1 PSG3 CABP5 WDR6 PODXL2 GPC1 MCC CRACDL VEZF1 NDUFC2 LPCAT3 SPATA31D1 IGSF10 RTCB U2AF1 ELOVL3 MIB2 CCDC116 ARL6IP4 DSCAML1 EXOC2 SBF1 TMEM79 PROB1 ZCCHC24 MYCBPAP NFE2L1 TPCN1 HAPSTR1 OSBPL3 ZBTB34 TMEM214 CENPW CACNA1D SLITRK2 GAPVD1 BRF2 AGO2 ZNF761 TXNDC16 PLIN1 CAD MAPK9 MYH7B FER1L6 NRF1 CPZ EPS15L1 ZNF320 RNF123 RAI1 CLDND1 ASXL1 TTLL1 SBNO2 ABCC1 HK2 GRAMD1C RECQL5 RHOBTB2 SESN2 CD248 KIF16B ADRA2C DNMBP PRPF8 CGN MYH6 OLFML2A EPG5 PLD5 DOCK9 CTAGE1 BRD10 MAP3K6 CNTN1 RAD17 PRKCG TGM7 PLXNA4 VWDE HABP2 CANT1 ANKRD55 PCCB SCIN PRSS38 PLXNA1 ARHGEF10L ARHGEF11 ZNF384 KDM1B TRIM46 FGFR3 MADD LTBP4 MACF1 TUT1 TMEM89 PLXNB1 LPA RIT2 ZYG11A KLC2 PDCD4 TBC1D10A EDNRB IRF2 ROBO4 TRAM1L1 PSME4 ACP3 RAPGEF6 OR10K2 PAFAH2 RMND1 PTPRN2 UBE4A CDH3 MUSK PCOLCE2 PRC1 PHF10 DOP1B TOP6BL ZNF780B NECAB3 NLGN4X MAPK8 ANO9 LTF TNN ACSM6 TPRA1 SYTL3 SF3B4 IARS1 WASF3 SRRM5 PPP1R3C WRN C10orf53 CBX5 SKOR1 GDF9 IRAK1 ESYT2 SYNGAP1 MPHOSPH9 PRSS41 CAMK4 EIF4G1 PCM1 SMG5 DPP9 KIF4A LIPE PSG5 ESRRB USP8 SLC7A2 CBFA2T2 ATP13A1 POLR1E ADGB PCDHB8 PELP1 ABCA12 OR6M1 C11orf87 SPATS1 DDR1 PASK CRIM1 CDK14 RNF40 CRKL IL22RA1 PAQR3 FAM184B DNAH7 CERS4 SORL1 CYP4A22 CLEC3A HEATR5B OR6C6 CDC7 AHNAK2 CDC42BPG GRIA1 MYPN ZNF319 PGAM5 PRSS3 CFTR SHPRH DOCK4 PTPRF ACSF2 NTRK2 MUC4 PTH1R OR4M2 SH3RF3 OR10P1 SH2D3A TENM1 ARFGEF3 AAMP TDRD5 ATG14 PPP1R12B SASH1 DCLRE1B APEX2 STPG2 VPS18 MAP4 TBC1D1 ZFYVE9 OR2M2 PDE3A TMPRSS15 FBN1 SERPINC1 GLIS1 TENT5C FGD5 PHC3 SHC2 KMT2E ABCB11 HMGB4 ARPP21 GART CYTH4 TMEM258 RUSC2 SF3B3 DCST2 VAC14 CSRNP3 PHF14 SYT16 UBA7 OGT CCDC27 NCOR2 ASNSD1 SNED1 QKI SLC43A1 DYNC2I1 ALG6 DHX37 ZNF174 ADGRD1 THSD7A GRAMD4 OTOF RIC1 DHX30 JCAD PHLDB3 OR9A2 TTC21B MEF2D NCOA4 ATP5F1B CYLD SERPINA5 CDH23 ASCC3 NNMT KCNH1 PORCN TMEM151B WWP1 CHST2 GGA3 TMEM63A CPLANE1 RALGAPA2 DHRS13 CYP4F12 PIK3C2A SLC5A9 RPS6 ZDHHC11 MAP3K19 OLFM3 ANPEP HMGCLL1 STAM KMT2D GLS2 SDHA CEP83 NCKAP5 UPP2 TSSC4 ADPGK UBTD2 SLC4A10 TMCC2 FUT1 BCL7A LIPG MYO1C PPP1R7 CFAP57 DNAH17 PGM3 MED13L PKD1L2 MCEMP1 TBCK ARHGAP26 WDPCP COPG2 IPMK PDE4DIP JPH3 LAMA1 SMG7 SRPK1 MON2 ZNF77 BRCA1 MIS18BP1 DHCR7 TLL1 ADARB1 C19orf47 ZNF267 NR1I2 ST8SIA2 LONP1 SPINDOC ZNF155 DIP2C PRKAR1B LGR5 TNRC6A DNMT1 N4BP1 DDX1 XIRP2 IL7 IAH1 KIAA0232 CFAP77 ITPRID1 CCNG1 ALDH1B1 LCOR FSAF1 IGSF1 KIAA0753 NUDT16L1 GRM4 UHRF1 CCDC112 GMPPA ANGEL1 APOB SSX5 ALCAM IL16 FRYL SCYL1 HDAC7 SLC23A3 PTPRM VPS53 CSNK1D GPR171 VIPAS39 SEMA3E S100G TMEM174 UTRN RPS6KL1 FREM2 JAKMIP1 CNNM2 SCN5A RYR3 IFT57 LRRK1 RNF213 NDUFA8 SPOCK3 MTCL3 SNX29 DIAPH3 HS3ST6 SLC15A5 KLHL21 LRRTM3 CRLF2 RNH1 FAM184A GASK1B INSRR ZSWIM6 SLC25A26 BCLAF1 KRT39 HDC A2M CPSF1 STARD8 SUPT16H NXPE2 POLR2A SPTBN4 GZMA GSPT1 STARD9 TMC5 KRT12 CCSER2 ARRB1 YLPM1 NECTIN1 SMAD5 PABPC4L TBC1D14 UTP25 TCF12 EPHB1 CSTF2 ATP1B4 C11orf16 SHANK2 IL20RB INPP4B ADAM23 SLC16A13 QTRT1 STIP1 VWA5B2 ZNF554 ITGAM DOCK2 AGBL5 DRD1 PTCH1 DSCAM COL4A4 PREX2 LRP1 ZNF44 PRSS53 AGAP3 TENM2 SLC30A6 SBNO1 RB1CC1 USP54 MYCBP2 EID3 LAMA5 SMTNL1 DHX15 MRPS27 IREB2 ABHD5 SPAG5 ASAP3 CALHM5 ACCS SLAMF6 SPTLC2 WRNIP1 RAPGEF2 APOA2 COL21A1 VPS35L SLC9A5 MYH8 ZNF407 AP5Z1 ARID3B POLR1C MOB3C IGLON5 CTXN3 ABCC6 PCDH20 TMEM39A ABHD16B DBF4 FLAD1 BRD2 ADH6 RHBDF2 KIF14 FGD3 ARHGAP12 PRCP DCLRE1C MAP2 ARHGAP11A BRD8 PLOD1 IPO4 SCN3A MRPL48 PENK RMDN2 KDM5C PPRC1 POGK LRP6 PABPC1 DUSP4 ATRX NBPF11 RFX3 RFX4 WWC2 TELO2 TPH1 OR10Q1 KDM5B P2RX2 ZMIZ1 SLC24A1 NUP93 TMC1 EZR SLC26A7 NBEA CRIP3 PJA2 BCAR1 PHKA2 POGZ STEAP3 COL11A1 RNF31 APOL6 ACO2 MUC16 GNL2 ATP6V1D PTRH2 HTT SLC6A17 MOGAT3 INSC TENM4 TNFRSF19 RANBP9 KANK1 PSME3IP1 CSF2RB DHPS EPB41L3 SIX2 DPEP2 CYRIA NIPAL4 LCT ARPC1B NSUN6 MAML3 FOXK2 ZNF354A CPM SLC27A5 OR1J2 CADPS NAV3 AKAP13 KIF21A TYW1 MTNR1B MYO18A KCNA6 FIP1L1 CLDN12 BICRA MYO1A SCOC PLXNB2 SNRNP200 ADAMTSL1 GH2 DZANK1 CCDC39 SPDL1 NAA38 TRPS1 SPTY2D1 ITM2C ADGRB2 ARFGAP1 GPN3 CCPG1 CIT BECN1 IFNA4 ADAMTS12 KRT82 SLC12A2 SPRR3 GUSB ARID3C PKP4 CYP2D6 EEF2 ADCY8 RABGAP1 SLC8A1 SCP2 GRIN1 DCX SRPX GTF3C5 CTSB KAT6A STIMATE NFKBID CLASRP CHRM4 AKR7A2 MLF2 RC3H1 PGC XRN1 SRRM2 ESYT1 IFNLR1 PDS5A KLK9 ZNF780A SPATA20 PRKX OR2F2 ANO10 ZNF2 FCRL3 COBLL1 SYNE2 ITGAV HNRNPD CCDC83 MTHFD1L CDC123 DGKD CPED1 PCDHGA11 CNGA1 STX3 TASOR2 SIGLEC9 ZDHHC16 ANKMY1 RGSL1 THBS4 PXDN CSDE1 GPR82 GPAT2 DENND3 TRIM37 TLE3 CLUH IL6R RRBP1 DRC7 MINAR1 IFI6 WBP1L MED12L ZBTB49 DRC5 CAVIN2 ADSL SDK1 PRDX1 CNOT4 LAMA4 TPPP CATSPERD ZNF830 LRRC32 NAA20 RAB3GAP2 TXNL1 SCCPDH HPS6 PITPNM3 CCR9 ATOSA EP300 OR6C2 NCAM1 ADGRE1 MOV10L1 BAHCC1 ELL3 DPH1 MAPK8IP3 SPICE1 NBPF9 FLG ZC3H7B SPAST ANKRD11 RRAGB EBI3 BIVM STAG3 SERAC1 HIVEP2 SF3B1 ZBTB11 UGT2B4 CSRNP2 LRPAP1 MYO5A VWF ATG2A PTGES2 CHD7 CHI3L1 MYH10 IBTK DDB1 MAPK15 GNA14 SPTBN2 PAPOLA TSEN34 TRIM5 ZW10 KCTD14 ABCA13 CNTN6 TSPOAP1 PRR27 MMP15 RTEL1 LNX2 PLXNA3 DNAH10 PTPN14 PRKCB SPTBN5 MBD3 DYNLT4 PIDD1 NDC80 TMX1 PRR16 OR1F1 ITGB3 SYNPO PHF8 ZKSCAN7 NSL1 ESF1 ANKRD44 CTNND2 RANBP6 CD19 CLIP2 PRORP RGS7 IFNL1 RAPGEF4 FAM149B1 PIEZO1 THRA DLGAP3 GLRX3 DOCK10 NUP155 MCF2L DPP4 ANKRD26 PPARD SNF8 RIMBP2 RPE65 ZNF672 COL12A1 MAGEL2 NEK6 TRIP11 ZNF526 ADAD2 TRIM9
